Source: Rummagene, which extracts columns of genes from supplementary tables. Genes are given as human symbols even where the study used another organism, and not in the table's order.

Genes (11): DIP2C, KCNH6, KIF13A, MICAL1, PLCXD2, PODNL1, POU2F1, PPFIA1, SNX25, TRPS1, WAC
Column: v1.xml-Table_3-Unnamed_3

Genes (11): CTCFL, DIP2C, EPHB3, FCRL3, KCNQ2, PML, SEC31B, SEMA5B, SLC1A3, ST3GAL5, TRIO
Column: v1.xml-Table_4-Unnamed_3

Paper: PMC8734953
